Gene lists read by software from the paper's tables and supplementary files (Rummagene). Names were converted to human gene symbols, whatever the organism studied; row order is not kept.

Genes (1335): RBM22, TMEM150C, DAG1, RPSA, TMEM131, RPS19, MRPL55, NINJ1, EIF3E, PCBD1, ECPAS, SYNE1, FGGY, MAGED2, TRAK2, MORF4L2, SMIM24, CDC5L, MYADM, MRPL1, GPN3, RDH14, ZNF808, HSPA12A, RYBP, THUMPD3, REXO2, NR1D2, FRY, ASMTL, PDLIM7, SDC2, FAM3C, SYCE1L, ID2, KMT2A, ZNF395, IDS, NDUFA8, TCEA1, PPP2CA, EXOC7, PET100, MAP2, ARRDC4, AUH, SRSF3, SNX17, PCOLCE2, AMD1, DCXR, CUX1, NSD3, SART3, RARS1, AP1M2, PSMA4, PHACTR3, NDUFV3, SDR39U1, CFAP45, TSPAN5, STRAP, AKIRIN1, VPS25, PDIA6, TMBIM1, BRD7, KRT10, TUSC3, CISD3, HLA-F, YWHAG, PLAAT3, POGLUT1, HIVEP2, PSMC2, BABAM2, LAMTOR5, GAPDH, ZNF451, TGFBR3, OXSR1, SAP30BP, FNDC3A, POLR2E, DDX18, LAGE3, CEP85L, SLC2A12, CKB, INSIG1, KLC1, SPAG7, TIMM13, DNMT1, CNOT7, SERPING1, LGALS2, GPC6, SERINC1, AXDND1, SSU72, ATIC, CLU, CITED2, PHIP, CPNE3, ARF6, MED10, MT1X, TPR, PLRG1, PPP1R15A, CLTC, MRPL50, ATF3, PODXL, CISD2, GPAA1, DNAJC2, SRPRA, C1R, ACADSB, FAM20C, OSBP, TRPC6, CCNI, MBNL2, PRPF4, SERPINB6, ARHGAP24, UQCR10, SHPRH, TBCA, CES2, ZC3H14, ZDHHC6, TATDN1, ID4, PDPK1, ZCRB1, FBXO3, ITGB8, RNF115, RPS4Y1, ZNF593, BEND6, PSIP1, MYL9, CHRAC1, HDGF, YWHAQ, ARRDC3, SH3KBP1, RERG, SMCHD1, RPL38, TUBA1B, DCAF6, CNBP, PTRH1, PIK3C2A, SELENOF, PGD, TRIM38, ABITRAM, RTN4, TSGA10, ITGA2, AASDHPPT, LRRCC1, TAPBP, GOLGA4, EHD4, CXCL2, ARHGEF37, POLA2, HINT2, NRIP2, P4HB, IFI6, NBPF14, RSRP1, ZSWIM6, BBX, CYB5R3, SLC48A1, ERH, PTPN21, CTSD, PIGP, PRDM2, ACTG1, IMMT, ARHGEF3, SIL1, UBE2N, CLCN3, EVA1B, SEC63, CNPY2, GRK5, WFS1, AP3S1, DNAJC19, CDC50A, DLD, PAWR, MED13, TMEM192, PHLDB2, APOOL, SCAND1, DUT, ATP6AP2, NXPH2, TMEM47, CMPK1, MED21, HNRNPA0, TMBIM4, UBE2G2, STAMBP, EEF1A1, CTR9, CCN6, DDT, TMEM107, RPS3, TMED9, SRPRB, P4HA1, ZNF24, RAB5A, TSR3, TRIP6, MYG1, PRKAR2A, EIF1AY, USP12, PLOD2, BOD1L1, NUDT15, RPL10A, EXOSC1, CISD1, IGF1, MOCS2, SUN2, ADD3, SPTY2D1, CALR, TWSG1, KRR1, RCAN3, FYN, N4BP2, RBBP7, NCOA4, ARHGAP5, ERGIC1, ATL3, GSS, NFIC, CCBE1, BEX5, RETREG2, DHRS3, RBM3, UFSP2, BRI3, THAP12, DDX21, SLC17A5, URI1, AHNAK, POLR2H, NAGLU, UTP23, MED19, FLOT1, ZC3H15, EXPH5, PRKDC, SRGAP1, CAPN2, ATP6V1H, DDX24, NDUFAB1, TMEM134, CAMK2G, FLYWCH2, SURF4, ACAA1, IGFBP2, MEGF9, HSPA4, NDFIP1, CLIC5, KLF6, PFN2, TMEM33, ROBO2, MT-ND2, SFRP1, AKT2, PHB1, PIGT, MYO6, CFAP36, CWF19L2, XAF1, NOP56, QPRT, CLIP1, ERBIN, TRMT10A, ISCU, AFDN, NHERF1, EAPP, DNAJC21, PRELID1, PPP4R3A, SLX4IP, TBCB, PUM2, LEO1, BAZ2A, LAMP1, BHMT2, BBOX1, CIRBP, DAB2, BORCS7, CLSTN1, SLC25A3, MBIP, CALU, CDC42, ZBTB18, DAZAP2, CNTN4, IQCB1, RAET1E, HMGCS1, AIMP2, GUK1, DUSP23, SLC3A2, NQO1, STAT1, HTRA1, EIF3M, H1-2, SLC45A1, LAMB2, IARS2, IFT43, MZT2A, LARP7, SIVA1, IRF1, FAM13B, RAMP1, CLDN16, CA10, CEBPG, VAMP2, EIF5, LSM3, HSD17B11, RPS11, NAA20, NDUFAF3, F5, MAFB, PIN1, MYL6, SAMD11, ITGAE, MRPL37, YBX1, ATP5F1A, BTN3A2, USP22, EFEMP1, PPP2CB, SRSF11, SLC37A4, TCEAL6, IQGAP2, PRR13, UBN1, STOML2, PRXL2C, UMOD, HSD17B14, PSMC4, TUT7, ELOVL1, ATXN10, CDC40, MTHFD2L, TMOD1, CCT2, SLC38A2, RHOA, SCD, KYAT3, MAL2, ADAMTS19, EMC4, PLEC, MT-CYB, SEMA3B, OLFML2A, AKAP12, POLR2J, CCDC85C, TKT, TOR1AIP1, TBL1X, TCF7L1, KIAA0040, FXYD4, RPS27, KHDRBS1, WDR1, SRGAP2B, COMMD3, BANK1, SKIC8, ASB8, HRAS, ZNF146, GNAS, MRPL14, MRFAP1L1, EIF3J, CTSC, RPS26, PPIA, SEC61A1, SPTLC1, NSMCE1, DDX3X, CTSB, TMEM200C, TAOK1, ORMDL1, PTGDS, CRYBG3, ANXA4, SYAP1, MYO1C, MCRIP1, ST6GALNAC3, IARS1, UQCRC2, TRAPPC6A, LIMS2, FAHD2A, DNAJB6, EIF4H, PRDX3, IFNAR1, PPP2R3A, MTFR1L, ODC1, GGPS1, TUT4, ANXA7, WIPF2, GPS1, ZNF322, WWC2, CERS2, RSBN1L, CXCL3, KLF7, HSPA1A, GDI1, IER3, CHMP2A, RSL24D1, ATP1B1, SH3BP5, IBTK, EPB41, HABP4, S100A10, KAT7, PRSS23, CHD9, FKBP5, PPHLN1, RNPC3, ERG28, RHOT1, NME3, MAOA, COPS4, MBP, ZCCHC10, PFDN5, GNG12, RALGAPA1, ACTB, CTSV, ECH1, VPS28, STMP1, SBDS, EEF1AKMT1, CR1, SH3BGRL3, WT1, DYNC1I2, RPL7A, TRIP11, LSM7, ELF3, PDE6D, PERP, SPOCK2, LPP, DNAJB1, ATP5F1D, SGK1, NFIB, NAP1L5, CADM1, SLC12A1, TMUB2, ITGA6, PEPD, VPS35, ACAA2, IFT20, PDS5A, CDC42EP2, ZMYM5, FBH1, H3-3B, GPRC5A, SP110, LENG1, EEF2, ZCCHC9, CYP1B1, FKBP4, PDHB, RFLNB, ELOVL5, RAB1B, NES, ALKBH7, TNNI1, UPF3B, CTSZ, ADRM1, CKAP4, PHYHIP, ABHD14B, SMAP1, NEDD8, NDUFS1, SLTM, THY1, SPATS2L, IMPA2, RMND5A, ZNF580, AEBP1, METTL23, ETFRF1, GSTA1, MIOX, APOE, PKP4, RNF150, RAC1, TXN, TMEM176B, FRMD3, MAGED1, USP16, GATC, AAMDC, CAP1, NFKBIZ, TM9SF2, DCN, TEAD1, AIG1, HIPK2, PCGF5, RNF220, HSP90B1, ANKRD12, UFD1, SUCLG1, DHX36, OS9, RHOB, GLUD1, MCUR1, SERBP1, RMDN1, GLS, ERLIN1, TMEM256, SNRPB2, ARGLU1, SPARC, UGT2B7, MRFAP1, MAGT1, CSDE1, PIP4P2, OSBPL1A, AK3, HIGD1A, NDUFV1, MT-ND4, METAP2, UQCRC1, TIAL1, PPA2, TCF25, WFDC2, RILPL2, PPCS, CETN2, TGS1, VWA1, TACSTD2, COBLL1, BST2, NAE1, NSFL1C, COX5A, SIGIRR, POLR1H, ARPC1A, TIMM10B, IGF2R, TTC19, DDX50, PIAS1, FOXP1, NDUFA10, GIGYF2, DPEP1, ZNF503, PRRC2C, STAM2, NFYB, MGP, CNOT2, KDELR2, CHMP1B, FRS2, PRKAG1, SLC4A4, BMP2, PSMB6, GOSR2, ARL4D, RBBP4, UBE2L6, HOXA7, CTBP2, ECRG4, FOXO3, ZNF264, RPL3, LIN52, DNAJB2, PEF1, DTD1, SELENOS, RNF11, PMEPA1, AGMAT, SSNA1, HLA-E, ID1, APRT, NHERF2, NDUFAF2, ZNF638, TRUB1, NGF, SNX13, OSTF1, NDRG2, MYLK, IFI16, ACOT7, PSMD13, PTPRO, RPS6KA2, TIMMDC1, ARMH4, TPT1, SRP68, GSK3B, AKIP1, EMC10, MMADHC, SPCS1, CUL3, ATP5MC3, PLD3, MAPK1IP1L, HES1, LMO4, PLS3, SUGT1, SLC44A1, PWP1, PLPP1, HSPA5, SUB1, PTP4A2, TAB2, CLDN5, ACTN4, CTSA, ACOX1, MGAT5, ACSL1, GLUL, TXNIP, CCDC25, COMMD10, RIDA, RAB5IF, SPARCL1, MIB1, PRCP, SNRNP48, PURA, CCL28, SMNDC1, MT1E, SMIM20, B3GALT2, NFKBIA, TRIB2, PPP1CB, DENR, OGA, GAS1, NSA2, RASL11B, UPF3A, CHM, DPYS, CCDC148, ILDR2, SAFB2, ARL5B, STON1, PSMC5, TOR1AIP2, SEC13, COA5, DDN, TRAPPC10, APLP1, DPP6, ZC3H7A, UBE2E2, COQ5, SEPHS2, LMX1B, ZBED11, PTMA, HERC2, EIF4A2, ZNF711, ZMAT3, CPT1A, MSRA, RFX7, ERP44, DHRS7B, IFT88, TLE4, ARHGAP18, CDC23, PPP1R21, TOP1, MIMS2, ELOVL4, ARL2, ANKRD28, GSTA4, ANAPC16, CCT6A, ANXA5, CDKN2AIP, AIFM1, DDOST, PTPRA, HIVEP1, PLPP3, NT5C, CYBA, MRPL47, STS, KPNA6, GADD45B, DACH1, SCAF11, ARPC1B, JUNB, ARHGDIA, LMNA, DNAJA2, ZBTB4, CCN2, SCRN2, NCOR1, APLN, SBF2, PPA1, SPTAN1, KANK1, ZBTB38, UBAP1, HACD2, AZIN1, FMC1, BAZ2B, PRDX6, CSNK2B, SMYD2, TNFRSF1A, BCCIP, YWHAZ, CHMP3, GMPR2, UBC, GATM, FGF1, MT1H, HADHA, COPS9, HNRNPH1, TYRO3, PSMC3, UTRN, EIF3F, SET, TOLLIP, BROX, ACSM2B, IER2, EIF3K, MRPS18A, MRPS31, SAT1, AKAP13, GSN, NECAB1, TCEAL8, PCMT1, NEBL, UBE2Q1, WDR45B, MIS18BP1, PNRC1, ABRACL, TUBA1A, HSD11B2, IFITM3, HDGFL3, CIRSR, LY6E, SOX4, ARPC2, ATP6AP1, DYNC1I1, SOCS4, GADD45GIP1, TFPI, DCTN3, C6orf62, JOSD2, TM9SF3, ITGA3, ATP6V1A, BNIP3, LDHB, TFG, CNN2, TSNAX, PHYHD1, GRHPR, LAMTOR1, KLHL22, GPHN, CAP2, RAB7A, TCP11L1, EEA1, HDLBP, CCDC146, RIPOR1, RPA3, DLC1, FIS1, CLPTM1, PSMB9, AK2, SDHA, PDIA3, PHF20L1, ARL8B, ATP6V1E1, TALDO1, HMGB3, PTPRF, SMIM14, SDC4, PDE7B, L3MBTL3, BIRC3, ASNSD1, PC, YAF2, HSBP1L1, ALDH2, LARP1B, ANTKMT, IGF1R, HOXA9, PSME2, RCHY1, SELENOW, ANXA2, PSMA5, MT-ND5, VDAC3, MT-CO1, EIF2A, FABP1, TRIM8, MMUT, PLXDC2, SRP19, LIAS, UBE2E3, VIM, ANKRD17, TNNT2, TCEAL2, KCNJ1, USP14, AIF1L, PA2G4, SPPL2A, B9D1, NUDCD3, CCDC88A, PIGK, PTPN13, C1orf115, IQGAP1, CTDNEP1, SF3B2, LAP3, VPS13D, ESD, SULT1A1, DCTD, FUNDC1, MYH9, EPB41L4A, KPNB1, GPX3, PLEKHA5, SPCS3, PEBP1, LOX, B2M, ZNF106, PDE4DIP, CAMSAP2, UACA, MRPL43, NAA10, PGK1, ELAVL1, HLA-B, PDZD11, RAPGEF2, PDCL3, AK4, PCNP, MYL3, WAC, MRPS34, MRPL20, PAQR7, CRYAB, ATP10A, PSMD8, EIF2B2, CSRP1, OSTM1, PRR14L, SPIRE1, MLLT6, MCUB, ANAPC5, CARHSP1, CAAP1, CD9, VBP1, XRCC6, EMC2, PCF11, USP34, CD46, PRX, RNF181, PTPRG, ALDOB, CDK14, DPM2, PLSCR1, EDIL3, SLC16A10, ZFP91, NAP1L4, C6orf89, GLO1, IGFBP7, NTRK2, MYO1B, ISG15, EHD1, FTL, CDV3, NFRKB, ZDHHC4, SYNJ2BP, KLK6, DYNC1LI1, CCNT2, TIMP1, DCAF7, CUBN, SKIL, PRPF40A, PSMB3, BOLA3, SLC7A8, CLDND2, WWTR1, CRELD1, GLRX, THBS1, NDUFS2, GARRE1, DDX3Y, RASSF7, GRK6, SCCPDH, CAPNS1, SCN7A, PYM1, RPL36AL, HLA-C, SMARCB1, PSMD11, G0S2, PGAP4, LPL, NDUFS8, GALM, CLDN4, MECP2, RBM43, SMIM3, MBTPS1, ENPEP, PPP1R8, MRPL52, ZNF626, GGCX, SNAPC3, RPS5, C1GALT1, THAP6, PTH1R, TPM1, EGR1, YWHAH, CD59, ATP5F1C, LRP2, PRKAR2B, CD164, PUF60, MTRR, LMO7, UQCRFS1, TAOK3, SHISA2, FGB, CCT3, MTRF1L, C1D, SLC26A2, TUBB, CCDC91, CERS6, DBI, ZNRF3, FEZ2, EIF3G, PARD6G, MT1G, METTL21A, ASAH1, TPM4, GPATCH4, ARPP19, CCNT1, HYOU1, SVIL, HSPA8, APOL6, TRIP12, THEM4, RRAD, DEFB1, PTTG1IP, TIMM10, HLA-A, FBXO7, KLK7, OTULIN, GTF2F1, GULP1, RHBDD2, SSBP4, TSN, ZBTB7A, SQOR, IGFBP4, CTNNBIP1, NPHS2, SNX5, ZC2HC1A, RAB34, CNN3, KLRB1, SUPT4H1, RPN1, MANSC1, SRSF2, CSNK2A3, KDM2A, SERP1, FNDC3B, KIAA1191, HSPB8, PSMA1, PPP2R5E, APPBP2, PABPC1, PYCR2, S100A16, SLC25A6, RNF19A, SRP14, MAT2B, SLC25A39, NUDT16, ST3GAL6, SINHCAF, ALDH3B1, CCT7, IL1RAP, ZCCHC7, NOL3, SERF2, SSRP1, NUCB1, RAPGEF3, GCHFR, CCNL1, LOXL1, PRXL2A, CALM1, GABARAPL1, ATP6V0E1, COL3A1, ADIRF, LZIC, TXNDC17, SLC16A9, TMEM179B, IFT74, ERGIC2, RNASEH2B, PGS1, PDLIM2, SLC5A3, STAU1, VSIG8, ZNF277, MICU2, AQP2, GDF15, THNSL2, G3BP1, BANP, PAK1, SLC16A12, CYP7B1, APOL1, USP47, PPP2R1A, COMMD6, ILKAP, CSGALNACT2, GHITM, CMBL, SOST, BLVRB, ESYT2, RARRES2, TSPAN3, TIPRL, NPHS1, FAABTP, YIF1A, NUPR1, CHRNB1, CDKN1B, TRIQK, ADORA1, TMEM205, SBSPON, PSAP, GAREM1, ZC3HAV1, RERE, ADM, TPD52, ARID1B, SMDT1, SHTN1, CD99, AIF1, DENND10, NT5DC1, MAP1B, MCTS1, CA2, ACAP2, ARHGAP17, HSPA9, PMVK, GCC2, PHACTR2, FUCA2, POLR1F, RAB11A, GOLGA7, ZFTRAF1, PNISR, FUOM, CCAR1, DAD1, PDPN, GPI, PALS1, GADD45A, FKBP2, SLC25A24, BET1, PCBP2, TEX30, MICOS13, VKORC1, SUMF1, TPPP3, AAGAB, ZNF22, DUSP6, NAA35, PFDN1, ACSM2A, NUDT3, BAIAP2, MIER1, ARFGEF1, BBS4, IFI27, VMA21, GPR107, EPSTI1, ARID4A, CNDP2, CPXM1, PTGR1, HACD3, RRP15, MT2A, RPN2, SRGAP2C, MT-ND4L, CHI3L1, ERI3, PRKAR1A, NPLOC4, SMIM19, CCDC93, SCAMP3, GYG1, GNB2, MYL12A, PUM3, PSMB5, ACO2
Column: Table_3.xlsx-POD-gene_id

Genes (724): ASAP2, SUPT5H, EHD3, SUCLG1, HSP90AB1, AP3B1, RAP1A, VIM, PLEKHA2, CCNL1, MFSD12, ITM2A, BKGD, ELK3, TXNDC17, TACC1, TMEM52B, UMOD, RRAS, ZFP36, NDUFS1, TPD52L1, IGFBP4, SLC5A12, DNAJB1, MRPL27, PDLIM1, FOXC1, GAMT, ATP5MC1, MGST1, DEPP1, TSPAN7, LIMA1, SOCS3, MPZL2, CHD3, TMEM192, ICAM2, DDC, EIF5, ALDH8A1, FAM171A1, YBX1, GLRX, DPEP1, EHD4, LRP2, BTG2, ANK3, PMP22, ALDH6A1, PIPOX, SMCHD1, MACF1, TMEM123, IMPA2, SLIRP, CST3, ACAT1, NR2F1, CMBL, NDUFB2, ATP5F1D, UGT3A1, ABRACL, FGFR1OP2, ICAM1, AKR1C1, ENTPD5, NDFIP1, CTSC, HEXIM1, PTGR1, DBI, MYOF, MX1, TOPORS, LMO7, UGCG, CCND1, GAPDH, EMP3, FERMT2, ANK2, DNASE1L3, SH3KBP1, PGM5, UBC, PSME3IP1, DPP4, NRGN, IL33R, HSPA6, PIAS1, FABP1, C12orf57, DNAJA1, MICOS13, ODF2L, ACO1, MRPL20, GADD45B, SLC22A8, TGFB1I1, NR4A2, HSPH1, LMO4, EVA1B, ACOT7, RBPMS, WFDC1, HLA-DMA, NDUFA11, ATP6V1E1, LGMN, SLC16A9, SYNPO2, POLR2G, WWP1, CWC25, SLC2A2, SNRPC, NFKBIA, RCAN1, IER2, DHX29, PRAF2, ZEB1, CCL2, EHHADH, JUNB, NDUFS5, HEG1, ECHS1, GRINA, PI16, PHF3, SCAND1, FRZB, CNDP2, MAF, HSP90AA1, MYO6, ANPEP, CCDC80, MAFB, CRYAB, RBM3, ADD3, ATF3, CCT2, RASAL2, NDUFB7, ING2, NUFIP2, LAMB2, SELENON, IRF1, RAPGEF4, RALA, DNAJC15, FAHD1, ATP6V1G1, LACTB2, XAF1, NDUFA1, EMP1, ACP5, MAFF, THSD7A, SASH1, VCAM1, CYP4F3, MEIS2, NR2F2, FTL, SLC22A6, APOE, TUBA1A, CLIC2, CCDC47, LGALS3BP, MMRN2, LMO2, ALDH4A1, MGST3, COX7A2, MAN1A1, APRT, SMURF2, SLC13A3, EDN1, NHERF1, SLC22A12, DPYS, ATP5MK, BEX3, HSPA2, CPM, TMSB10, SLC34A1, SLC14A1, KMT2E, UQCR11, DDX60, DAB2, DUSP1, NOX4, MRPL52, ADI1, CYYR1, NPNT, VPS28, BAZ2B, PAWR, ITGA8, PGPEP1, ALDH1A1, FAM151A, BLOC1S1, NFKBIZ, SEMA3D, LDHB, SLU7, TPM1, FCN3, PGK1, MYL6, TMEM43, PLTP, MTSS1, PSMC2, FGL2, SELP, ASRGL1, ATP5F1E, PDE2A, ARL6IP1, IGFBP7, IQGAP2, TNFSF10, FGFR1, PTPRM, GLRX5, AHR, SETD2, SLC31A1, AKR1C3, CPE, RAC1, COX5B, MOSPD2, NAMPT, SETX, ENPP2, TIPARP, BAG3, RHOB, UQCR10, TEK, HPD, PPIA, IKBIP, CD24, HSPD1, C3orf85, SOD3, MYL9, MT-ND4L, COX8A, HSPA8, AP1M2, ADGRG1, WFDC2, S100A10, ATP5IF1, DUSP6, PLAAT4, CRBN, ATP5ME, EIF4A2, HSPA1B, ATP5MJ, ZEB2, TCEAL9, ZNF638, ZNF37A, PAF1, UQCC5, KHDRBS3, LAPTM4B, BEX5, GJA4, FBP1, POMP, DMAC1, YWHAE, BCAM, PCK1, CAT, CCL5, SLC7A8, ENO1, BGN, ASPH, HLA-DRA, GPX4, CRHBP, GSTO1, MT1X, NOSTRIN, CXCL12, CCDC69, MMAB, ERG, SUN1, UPP1, FGB, GATM, BHMT2, SAT1, LEO1, FHL2, PTPRB, STMN1, HMOX1, SLC4A4, RPL23A, ACTB, QPRT, BTBD3, ELF2, SLC39A10, TP53I11, ENPEP, IL3RA, HLA-DQA1, CALCOCO2, LAMTOR4, ALDOB, NDUFS2, KLF10, ING1, BNIP3L, HMGN5, SPARCL1, SEPTIN4, ATP5F1A, SLC28A1, MTCH2, ACAA1, ARHGAP26, FCHO2, NKAIN4, ALKBH7, IL33, DDT, CTSA, ATF5, SUB1, C1R, AEBP1, TJP1, PODXL, SRSF2, RBM22, JUN, FAM13C, HSPE1, FMO2, NQO1, PBLD, SELENBP1, KNG1, SPRY1, GOT1, BBOX1, PTTG1IP, COL3A1, ACSM2B, FAM89A, LMCD1, CNGA1, GRHPR, RGS2, SLC17A5, CUBN, RNASE1, POSTN, FN1, RBM39, ATP1B1, EIF4A3, RSL24D1, AKR1A1, GPD1, SLC12A1, PLVAP, SEPHS2, HNRNPA2B1, CAV1, PLPP1, MARCKS, EIF3K, STK17B, HSP90B1, CHORDC1, GSTA2, PAPPA, GNG12, MIEN1, PKP4, CEACAM1, DIPK2A, BCLAF1, COX6C, AMD1, EFEMP2, CXCL2, IFI27L2, SERPINE2, IFITM2, HMGB2, EMID1, UGT2B7, CHRDL1, EIF1AY, CHCHD10, GLUD1, LAMTOR5, SLK, PTH1R, ELOC, TSPYL2, SNX27, TAGLN, HECW2, CLK1, SMAD1, PDK4, CALD1, H4C3, BEST1, KMT2C, REL, UQCRQ, PEBP1, RASSF9, MRPL33, FOS, AKAP12, TBCA, VPS29, MAPT, BRK1, ACTN4, SFRP1, MT1E, BRD2, OXR1, RBM47, NPDC1, PDGFRB, MAL, EPC1, VAMP2, ABI1, CDKN2AIP, DCXR, EPB41L4A, MAOA, COXFA4, UBL5, WSB1, DAAM2, GALNT15, IFI6, COX5A, ACSM2A, S100A11, LAYN, SLC37A4, ZFP36L1, PEPD, SELE, C11orf96, SLFN5, ID1, COX7B, ENOSF1, USP15, DDX3X, CDKN1A, SRSF7, GSN, RBBP6, EGR1, FADS1, FIS1, CHDH, PRSS23, RSRP1, VWF, CTSB, LGALS1, DDX5, ACSL1, SOD1, PPCS, TXNIP, ATOX1, CALM1, HSPG2, FLNB, COX14, ETFB, COX4I1, SMARCC1, GPM6A, KHK, CD59, SKIL, AIFM1, RBM17, GPX1, ITPRID2, CYB5A, SLCO3A1, TXN, CXCL10, ASS1, AP1S2, CD99, PLK2, MAP1LC3B, FTH1, ATRX, PRELID1, PLXDC2, PLSCR1, PLEKHB2, TFPI, ABCC2, CYBA, ATP5MC3, MGLL, IDH2, GATA3, CES2, VEGFC, MIOX, PRAP1, S100A4, YES1, VDAC1, MAP3K5, NDUFA13, ZC3HAV1, SOST, SPP1, ACKR1, FABP5, COX6B1, QDPR, SLC13A1, CAVIN2, TKT, CEP68, GIMAP7, MME, PALLD, NUCB2, TBC1D15, PCF11, LRATD2, HSPA1A, CD63, KLHL5, PMAIP1, PHTF2, CTNNAL1, CLU, COPS9, RBP7, MIGA1, NDUFS6, MRPS10, COXFA4L2, LAMA2, EGFL7, PATJ, RAB29, GALM, LIFR, TPI1, EIF4G3, AKR1B10, TACSTD2, ACTG1, HCFC1R1, C1orf21, PSAT1, CBX1, ANXA1, AIF1L, ARL5B, ALPL, IFIT2, SDCBP, ELOB, PLPP3, NDUFA3, IDH1, TRA2B, DPYSL2, EFNB1, PDIA3, EMCN, PPP1R10, ARL4A, TRIM6, DHRS7, CMTM8, DDX3Y, RIDA, SAT2, GIMAP6, CAVIN3, RAMP3, SERPING1, GCHFR, FRMD4B, AGTR1, AGXT2, JAM2, UACA, PFN2, CDV3, BTG1, REV3L, GBP4, MRPL23, WWTR1, DIS3, AGMAT, PIEZO2, ZCCHC24, UTRN, HLA-DRB5, S1PR1, RAB8B, PTGDS, ID3, GPX3, PPP1R12A, ISG15, NASP, NUAK1, GNPDA1, ACADSB, FABP4, CLTRN, HMGCL, APOM, PNRC1, MDFIC, TTC3, TBC1D4, SMIM24, TSC22D2, ACSF2, C19orf53, FAH, LIMCH1, SUCLG2, HLA-A, OSBPL1A, SPOCK1, DDIT3, PDZK1IP1, RAB31, NDUFC1, CRIM1, NDUFB1, BIRC3, LEPR, RPS4Y1, TPM2, PHF14, ZFHX3, GIMAP4, GSTA1, C1D, ROMO1, HNRNPA3, ABI3BP, HDGFL3, AK4, IRX3, PLAC9, FOSB, SOX4, PAXX, PABPC1, PECAM1, LGALS2, JAG1, SPTY2D1, CXCL14, COX7C, KLF4, NAT8, GHITM, NDUFS8, TM4SF18, NDUFA6, H2AJ, TAOK1, MAP3K13, IFI44L, IFITM3, CFL1, A2M
Column: Table_3.xlsx-EC-gene_id

Paper: PMC8085501 (part 10 of 12)
